Paper: PMC5927466
Source: Rummagene, which extracts columns of genes from supplementary tables. Genes are given as human symbols even where the study used another organism, and not in the table's order.

Column: pbio.2005707.s010.xlsx-DMEGs_d3_v_d0-HGNC_Approved_Symbol
Caption: ± SEM. Underlying data are reported in S3 Data for (B), (D), and (E); **S4 Data**  DEGs with differential DNA methylation in DN-POLG cells per time point during mtDNA depletion.AOX, alternative oxidase; Δ%mCG, DNA methylation differences versus average of day 0; DEGs, differentially expressed genes; DN-POLG, dominant-negative DNA polymerase gamma transgene; mtDNA, mitochondrial DNA; NDI1, nicotinamide adenine dinucleotide reduced dehydrogenase-like 1(XLSX)  Click here for additional data file
Genes (61): ACOT9, ADGRF4, ARRDC4, ATG4A, ATP6V1G2, ATP8B3, BHMT, CACNA1G, CACNB4, CALM3, CAMK2N1, CCDC171, CCNA2, CEP152, CKLF, CYP2F1, DLGAP2, DRAM1, DUSP9, EMP3, ENO2, ERC1, ESRRB, ETV1, FADS2, HES2, HMGCLL1, HSPA4, IFRD1, INS-IGF2, IRF6, MICB, NOD2, NOTUM, NR2E1, NUPR1, OBSCN, PCCA, PDE7A, PDGFB, PRKAR1B, PRR35, PTP4A3, RBM24, RET, RGMB, RGS9, RIPPLY2, RUNX2, SLC2A14, SLC30A1, SOX1, STC2, SYT17, TBL2, TGFA, TSPAN7, TTLL7, UBIAD1, WFDC2, WNT3A

Column: pbio.2005707.s010.xlsx-DMEGs_d6_v_d0-HGNC_Approved_Symbol
Genes (961): ABAT, ABCG1, ABHD5, ACACB, ACKR5, ACOT9, ACP3, ACSF2, ACTR6, ACVR1, ADAMTS1, ADAMTS14, ADAT2, ADGRF4, ADORA1, ADPRHL1, AFG3L2, AGTPBP1, AHCTF1, AJUBA, AKAP3, ALDH1A2, ALDH4A1, AMER2, AMIGO1, ANGEL2, ANO10, ANO7, ANTXR1, ANXA3, APEX2, APLN, APLP2, ARC, ARFGAP3, ARG2, ARID4B, ARL14, ARL4C, ARMC7, ARRDC4, ARSJ, ARTN, ASGR1, ASIC1, ASNS, ASPDH, ASXL1, ATAD1, ATG16L1, ATG4A, ATMIN, ATOH1, ATP2B3, ATP6V0A1, ATP6V0D1, ATP6V0E2, ATP6V1C1, ATP8B3, ATXN2, ATXN7L1, AURKC, AVPR1A, B4GALT3, B4GALT6, BAHCC1, BBS9, BCAS4, BCL2L1, BCOR, BEND5, BICD1, BIK, BMP6, BORCS5, BRCC3, BRD2, BRMS1L, BTN2A2, BUB1B, C12orf43, C1R, C1orf185, C3AR1, C3orf52, C6orf52, C9orf152, CA2, CABLES1, CABLES2, CACNA1C, CACNA2D3, CACNB4, CACNG4, CADM1, CALHM2, CALM3, CALY, CAMK2N1, CAMTA1, CAPN2, CASP7, CASP8AP2, CAV2, CBR4, CBX2, CC2D2A, CCDC149, CCDC160, CCDC85C, CCDC93, CCN1, CCND1, CCND2, CCNE1, CCNJ, CD2BP2, CD44, CD47, CD83, CD8A, CDC25A, CDC37L1, CDCA4, CDH3, CDK13, CDKAL1, CDYL, CEBPG, CELA2B, CEMIP, CENPA, CENPC, CENPI, CEP152, CEP85L, CEPT1, CFAP44, CFAP45, CFAP52, CFAP57, CFAP58, CFB, CHD2, CHMP6, CHRD, CHST1, CHTF8, CIDEC, CLCN6, CLDN4, CLIC1, CLIP4, CLMN, CLN6, CLP1, CLSTN3, CLU, CMBL, CNN1, CNOT4, COL12A1, COL23A1, COL6A2, COPS8, COQ10B, COQ8A, CPA6, CPEB1, CPEB2, CPNE5, CPPED1, CPT2, CPZ, CR2, CREB5, CRHBP, CROT, CRY1, CSPG4, CSRP1, CSTF2, CUL1, CUL4A, CXXC4, CYB561A3, CYGB, CYP24A1, CYP4V2, CYTH1, DACH1, DAG1, DAPK1, DCAF4, DCLK2, DCLRE1B, DCTD, DDX18, DEPDC5, DFFB, DGKA, DHCR7, DHDH, DHFR, DHRS9, DHX35, DHX37, DHX57, DIPK2A, DISP3, DLG4, DLL4, DLX3, DNAH10, DNAH17, DNAH2, DNAH6, DNAJA1, DNAJB5, DNAJC16, DOK3, DRAM2, DTNA, DUSP10, DUSP12, DUSP5, DUSP8, DYNLL2, E2F8, EBF4, EDNRB, EFNB2, EGLN1, EHBP1L1, EIF1AD, EIF4A2, EIF4G1, ELAC1, ELK4, EMC10, EMILIN1, EML6, EMP1, EMP3, EMSY, EN2, ENO2, ENOX1, ENOX2, EPC2, EPHA4, EPHA7, ERCC6L, ERGIC1, ERI3, ERRFI1, ESRRB, ETFDH, ETV1, ETV5, ETV7, EXPH5, EXT1, F12, FAAH2, FAF1, FAM131A, FAM184A, FAM222A, FBXL5, FBXW7, FDFT1, FEM1C, FEZ1, FGF9, FGFR2, FHIP2A, FHL1, FIBCD1, FILIP1, FIRRM, FLRT1, FMN2, FMNL3, FOXB2, FRMD1, FRMPD2, FRMPD4, FSTL3, FSTL4, FXYD1, FZD6, GABARAPL1, GABRB3, GAD1, GALM, GALNT3, GAS2L2, GAS2L3, GCSAM, GDF11, GEM, GEMIN8, GGACT, GLIS1, GLRB, GNA12, GNL1, GNPDA1, GOLGA2, GOLGA3, GOLPH3L, GP6, GPATCH2L, GPI, GPLD1, GPR146, GPR3, GPR78, GPRASP2, GPRC5D, GPRIN2, GRAMD1C, GRIN1, GRM4, GRPEL2, GSK3A, GUCD1, GULP1, GZF1, HACE1, HAPLN3, HAS3, HDIP1, HECW1, HES2, HHIPL1, HIC1, HIF1AN, HIGD1B, HLA-DOA, HLA-E, HMBOX1, HMGCLL1, HNRNPA0, HNRNPM, HNRNPU, HNRNPUL2, HOMER2, HOXA7, HOXB13, HOXD12, HPS6, HS6ST3, HSF2, HSPA8, HTR3A, ICA1, IFNAR2, IFRD1, IFT70A, IGFBP5, IGFN1, IGSF9, IL10RA, IL11, IL17B, IL17D, INA, ING3, INPP1, INPP5F, INSC, INSIG1, INTS3, IPO13, IPO4, IQCB1, IQCE, IQGAP2, IRF2BP2, ISL1, ISLR, ISM1, ITGA7, ITGAD, ITGB2, ITGB4, ITIH5, JAKMIP2, JAKMIP3, JMJD1C, JRK, KAT14, KATNBL1, KBTBD11, KBTBD7, KCNH3, KCNJ5, KCNJ8, KCTD1, KCTD12, KCTD4, KDM6B, KDM7A, KHDRBS3, KLF4, KLF6, KLF7, KLHL2, KLKB1, KPNA7, KRT75, LAMA4, LAMP1, LARP6, LASP1, LBH, LDAF1, LDLR, LEMD2, LEPROT, LGI4, LGR5, LGR6, LHX1, LHX6, LMCD1, LMO7, LONP1, LONRF3, LPAR1, LPIN1, LRCH1, LRRC20, LRRC61, LRRC75A, LRRFIP1, LRTOMT, LY6G5C, LYRM7, LYSMD1, LYST, LZTS1, MACROH2A2, MAGED1, MAGEE1, MAML3, MANBA, MANEAL, MAP2K4, MAP2K6, MAP7, MAP7D3, MAPKBP1, MAPRE2, MAPRE3, MARCHF7, MARCHF8, MASTL, MBLAC2, MCCC2, MCF2L2, MCM3AP, MCM9, MCOLN2, MED20, MEIS2, MELK, MEOX1, METRNL, MFSD2A, MGAT1, MGLL, MICA, MICB, MINDY4, MIPEP, MMACHC, MMD, MN1, MORN1, MRC2, MRO, MRS2, MSANTD4, MTARC1, MTCP1, MTF2, MTHFD1, MTMR7, MTNAP1, MTURN, MVB12B, MVK, MXD1, MXD4, MXI1, MYADM, MYB, MYO1B, MYOF, MYOM2, MYPN, MYT1, NARF, NCOA5, NDRG4, NDUFA10, NECAB1, NECAP2, NEDD4L, NEFM, NFE2L2, NFKBIL1, NGF, NHSL1, NIPSNAP2, NKX6-2, NOAZFP, NOTUM, NPAS4, NPTX1, NR2E1, NRL, NRXN3, NSDHL, NT5DC2, NT5DC3, NTF4, NTN5, NUBPL, NUPR1, NXT2, OBSCN, OLAH, OLFM1, OLFM2, OLIG2, OLIG3, OPA3, OPTN, OS9, OSER1, OTP, OTX1, OXGR1, OXR1, P2RX3, P4HA2, PACC1, PALLD, PAM, PARVA, PATZ1, PCBD2, PCCA, PCDHGA2, PCDHGB1, PCF11, PCNT, PCNX2, PCTP, PDCL, PDE2A, PDE5A, PDE7A, PDF, PDGFB, PDK4, PDP1, PDPK1, PEG10, PELI1, PFAS, PGBD2, PHC1, PHF23, PHKA1, PHKG1, PHLDB2, PIAS2, PICK1, PIGV, PIK3CD, PIK3R1, PIM1, PIP4K2B, PIP5K1A, PIP5KL1, PITPNA, PITPNC1, PLAGL1, PLCB2, PLCB4, PLCE1, PLEKHA1, PLEKHF2, PLK2, PLK4, PLOD2, PLPP3, PLPP6, PMAIP1, PMEPA1, PMVK, POLG, POLR1D, POLR3C, POU3F1, POU3F2, PPEF1, PPFIA1, PPIF, PPL, PPM1B, PPM1D, PPM1H, PPM1J, PPM1K, PPP1R10, PPP1R15A, PPP2R3C, PPP2R5D, PPP3CC, PRC1, PRCD, PRDM11, PRDM6, PRIMA1, PRKAG2, PRKAR1B, PRKCQ, PROK2, PROZ, PRPF4, PRPS2, PRPSAP2, PRR35, PRR5L, PRSS8, PSD2, PTBP2, PTF1A, PTGER2, PTGER4, PTHLH, PTP4A3, PTPN21, PTPRH, PTPRM, PURA, PXDC1, PXK, PYCR3, PYY, QSOX2, R3HCC1, R3HDM2, RAB18, RAB27A, RAB35, RAB36, RABGAP1L, RAD18, RAD54L, RALGPS1, RASL10A, RASSF5, RBM11, RBM14, RBM15, RBM19, RBMX, RBMX2, REEP3, RET, RETREG3, RFFL, RGS9, RHBG, RHCG, RHEB, RHOB, RHOBTB2, RICTOR, RIPPLY2, RND3, RNF122, RNF152, RNF182, ROBO2, RORA, RP1L1, RPA1, RPGRIP1L, RPS6KL1, RPUSD4, RSPO1, RSRC2, RTL8B, RUNX2, RUVBL1, RXRA, S100PBP, SACK1D, SACM1L, SALL4, SAMD4A, SAMD9, SAT1, SATB2, SAV1, SAYSD1, SCAI, SCAMP3, SCAMP5, SCN1B, SCRG1, SDCBP2, SEC31A, SEMA3A, SEMA3C, SEPHS1, SEPHS2, SEPTIN5, SESN1, SETD1B, SETMAR, SF1, SFRP4, SFTPC, SFXN2, SGCE, SH2D3C, SH2D4A, SH3KBP1, SHC2, SHC3, SHPK, SHROOM3, SIRAL1, SIRPB2, SIX1, SKA1, SKIDA1, SLC19A2, SLC23A3, SLC24A4, SLC25A13, SLC25A15, SLC30A1, SLC30A3, SLC38A12, SLC38A4, SLC46A1, SLC49A4, SLC4A2, SLC7A8, SLITRK3, SMG6, SMS, SNAI2, SNN, SNORC, SNX8, SORBS2, SOSTDC1, SOWAHA, SOX4, SOX9, SP6, SPATA7, SPDEF, SPNS1, SPOP, SPRY4, SPRYD4, SPSB4, SQLE, SRBD1, SRD5A3, SRL, SRRM1, SSRP1, STARD7, STBD1, STC2, STMN4, STX11, STX16, STX19, STX2, SULT1C4, SURF4, SYK, SYN3, SYTL1, SYTL2, TAC1, TACR1, TAF9B, TAL2, TBC1D14, TBC1D15, TBC1D22B, TBC1D25, TBL2, TBX3, TC2N, TCTA, TDRKH, TEAD3, TECPR2, TES, TEX15, TEX29, TFAM, TFCP2, TFDP1, TFPI, TGFA, TGFB2, TGM2, THADA, THBS2, THEM6, THRAP3, TIMELESS, TIPRL, TLDC2, TLE1, TLE4, TM2D2, TMC5, TMEFF2, TMEM131, TMEM135, TMEM151B, TMEM209, TMEM229A, TMEM250, TMEM45A, TMEM59L, TMPRSS3, TNFRSF19, TNNC1, TOLLIP, TPCN2, TPM4, TRAF3IP2, TRIB1, TRIM24, TRIM29, TRIM7, TRMT11, TRPC4AP, TRPV2, TRPV3, TSPAN7, TTC17, TTC19, TTC39B, TTC9B, TTLL7, TTPAL, TUBD1, TWSG1, TXNDC11, U2AF1L4, UBE2H, UBE2L3, UBE2QL1, UBE4B, UBL3, UBL4A, UBOX5, UBTF, UHRF2, ULBP2, UMPS, UNC5C, UPP1, USP2, USP25, USP3, USP53, USPL1, UTP14A, UTP20, UVRAG, VAX1, VAX2, VEPH1, VGLL2, VPS4B, VPS8, VSTM2B, WDR47, WDR77, WFDC2, WNT16, WNT3A, WNT9B, WWOX, WWP2, XPNPEP1, XRCC5, XXYLT1, XYLB, YAF2, YPEL5, YWHAQ, YY1, ZBTB14, ZBTB43, ZBTB45, ZCCHC14, ZDHHC16, ZDHHC3, ZFAND1, ZFAND3, ZFP57, ZIK1, ZKSCAN4, ZMYND11, ZNF121, ZNF200, ZNF229, ZNF275, ZNF277, ZNF280B, ZNF324B, ZNF367, ZNF37A, ZNF417, ZNF418, ZNF449, ZNF451, ZNF48, ZNF480, ZNF483, ZNF500, ZNF549, ZNF559, ZNF567, ZNF629, ZNF639, ZNF670, ZNF71, ZNF711, ZNF718, ZNF786, ZNF844, ZNF860, ZP3, ZSCAN22, ZSWIM6, ZW10, ZXDC, ZYG11A

Column: pbio.2005707.s010.xlsx-DMEGs_d9_v_d0-HGNC_Approved_Symbol
Genes (860): ABAT, ABCC5, ABHD5, ABTB3, ACAA2, ACAD11, ACAT1, ACKR4, ACLY, ACP3, ACSL3, ACSM6, ACSS3, ACVR1, ACYP2, ADAMTS15, ADCY10, ADGRA1, ADGRF4, ADISSP, ADPRM, ADRA1B, ADRA1D, ADRB2, AFG3L2, AHI1, AKAP1, AKR7A2, ALDH1A2, ALDH1A3, ALDH1B1, ALDH3A2, ALDH4A1, ALKBH3, AMPH, ANKRD11, ANLN, ANO7, ANXA3, ANXA6, AP1S1, AP3B2, APEH, APLN, APMAP, AQP4, ARG2, ARHGEF2, ARID4B, ARMCX3, ARR3, ARRDC4, ARSD, ASGR1, ASIC1, ASNS, ASS1, ATG16L1, ATG4A, ATG7, ATOH1, ATOH8, ATOSA, ATP1B2, ATP5F1B, ATP6V1G2, AVEN, AWAT1, BAHCC1, BBS5, BCAS3, BCKDK, BCOR, BDKRB2, BEND6, BEST1, BEX2, BHMT2, BMAL1, BMP3, BMPR1B, BORCS5, BTAF1, BTBD10, BTG2, BTN3A2, BUB1B, C1orf115, C22orf23, C2orf66, C3AR1, C5AR1, CABP1, CACNA1C, CACNB4, CADM1, CADPS2, CALCB, CALCOCO2, CALM3, CALY, CAMK2N1, CAMTA1, CAPG, CARS1, CASQ1, CASS4, CAT, CCDC149, CCDC171, CCDC190, CCDC50, CCDC68, CCDC85C, CCDC91, CCDC93, CCNA2, CCND1, CCND2, CCNF, CD300LG, CD44, CDC14A, CDC20, CDC42EP3, CDC42SE1, CDCA4, CDCA7L, CDH1, CDHR2, CDRT4, CDSN, CEBPG, CEMIP, CENPI, CEP57, CETP, CFAP251, CFAP45, CFAP58, CHAC1, CHAF1B, CHD2, CHD5, CHRDL2, CHRM5, CHRNA9, CHRNB4, CHST11, CILP, CITED2, CLDN4, CLIP4, CLK4, CMBL, CMSS1, CMTM1, CNN1, CNP, CNTN1, COG3, COL12A1, COLEC11, COP1, CORO2B, COX19, COXFA4L2, CPA6, CPAP, CPEB1, CPEB2, CPLX2, CPLX3, CPNE2, CPOX, CPT2, CREBRF, CRHR2, CSDC2, CSNK1G1, CSRNP2, CSRP1, CSTF1, CTNNBIP1, CXCL6, CYP1A1, CYP4F2, CYP4F3, DACH1, DCK, DCLK3, DCLRE1C, DDIT4L, DDX23, DDX60L, DERL1, DFFB, DGAT2L6, DGKA, DHCR24, DHCR7, DHFR, DHRS9, DHX35, DISP3, DLAT, DLG2, DLGAP1, DLGAP2, DLL4, DMGDH, DNA2, DNAH10, DNAH14, DNAH17, DNAH6, DNAJC1, DNALI1, DPF3, DRAM1, DRAM2, DSC1, DTNBP1, DUSP12, DUSP26, DUSP3, E2F8, EARS2, EBF2, EFNA1, EFNB2, EGLN1, EHBP1L1, EIF1, EIF2AK1, EIF2S2, EIF4EBP1, EMILIN2, EML6, EMP3, ENO2, ENTHD1, EPB41L1, EPHA7, EPHA8, ERC1, ERCC8, ERGIC1, ERICH1, ESPL1, ESRP1, ESRRB, ETFA, ETV1, ETV7, F2R, FAAH2, FADS2, FAF1, FAM110B, FAM24A, FAM81B, FAS, FBXO32, FBXW7, FCGBP, FCMR, FCRLA, FEN1, FEZ1, FGFR2, FHIT, FIBCD1, FLNC, FLOT2, FMNL3, FNDC4, FNDC5, FOXO4, FOXP1, FRAT2, FRMD5, FSCN1, FSCN2, FST, FSTL3, FXYD1, FYN, GAB3, GABRR2, GAD2, GALNT11, GAS2L2, GCM1, GCM2, GCNA, GDAP1, GDAP1L1, GDF11, GDF15, GFM2, GFPT2, GINS1, GLDC, GLI1, GLIS1, GMEB1, GNAI1, GNL1, GNPAT, GOLGA2, GOLGA3, GPI, GPR151, GPRC5B, GPT2, GRB10, GRIK3, GTPBP2, GUCY1B1, GZF1, HADH, HAND1, HCLS1, HCN4, HDHD5, HERPUD1, HEY2, HHIP, HIBADH, HIGD1C, HLF, HMGA1, HMGCLL1, HMMR, HMOX1, HMSD, HNF4G, HNRNPUL2, HPDL, HR, HSD17B14, HSPA14, HSPA4, HSPA9, HTR3A, ICA1, ICA1L, ID3, IDI1, IFI44, IFRD1, IGF2, IGFN1, IL1B, INHBC, INHBE, INPP1, INS-IGF2, INSC, INSIG1, INSYN2A, IQGAP2, IRF2BP2, ISG20, ISG20L2, ISL1, ITGA3, ITGAX, ITGB3, IVD, JAKMIP3, JDP2, KBTBD2, KCNA4, KCNJ12, KCNK3, KCNK9, KCNQ5, KCNS2, KCTD12, KCTD15, KCTD4, KDM3A, KIAA0408, KIF24, KIFBP, KLHDC7B, KLHL13, KLHL14, KLHL2, KLHL42, KREMEN1, KRT12, KRT17, KRT75, L1CAM, L3MBTL4, LAMB1, LAMB2, LAMB3, LAMP3, LAPTM4B, LARP6, LCK, LDB3, LDLR, LGR6, LHX6, LMO7, LMOD1, LPAR6, LRP1B, LRP8, LRRC20, LRRC3, LRRC75A, LRRC8D, LSMEM1, LSS, LTBR, LYPD6, MAD2L1, MAGEA8, MAGED1, MAL2, MAML2, MANEA, MAOA, MAP2, MAP2K5, MAP2K6, MAP6, MAPRE2, MATK, MCAM, MCCC2, MCM4, MCM6, MEAK7, METTL9, MIA2, MIPEP, MMAA, MMD, MME, MN1, MOCOS, MORC4, MORN3, MOV10L1, MPI, MRC2, MRO, MSH4, MTBP, MTCL3, MTHFD1, MTHFD2, MTMR8, MX1, MXD1, MYO1G, MYO3A, MYOCD, MYOF, MYOM2, MYPN, NCAPH, NCF2, NCKAP1L, NDRG3, NDUFS2, NECTIN3, NECTIN4, NEFL, NEGR1, NEIL2, NELFCD, NFE2L2, NFKBIL1, NGF, NHLH2, NHSL1, NID2, NIPSNAP1, NLGN1, NMI, NOTUM, NPB, NPHP3, NPPB, NPTX1, NR2E1, NRDC, NRF1, NRL, NRXN3, NSUN2, NTF4, NUBPL, NUDCD3, NUDT19, NUP50, NUPR1, NXPE4, NYNRIN, OBSCN, OCEL1, OGDH, OGT, OLFM2, OLFML2B, ONECUT3, OR51E2, OSMR, OTUB2, OTX1, P2RX1, P2RX5, P4HA2, PADI2, PARVA, PCBD2, PCBP3, PCCB, PCDH7, PCDHB15, PCK2, PCNX2, PDCD1, PDCL, PDE1B, PDE2A, PDE7A, PDK2, PDK4, PEG10, PEX5L, PFAS, PFKM, PHC1, PHLDA1, PHYHIP, PIGA, PIK3R4, PIP, PIP5KL1, PITPNA, PLA2G3, PLA2G4A, PLAGL1, PLCD4, PLCH2, PLD4, PLEKHH2, PLK1, PLK2, PLPP3, PMEPA1, PNLDC1, PNPLA3, PODXL, POGZ, POLG, POLR3C, POPDC2, PPARG, PRDM5, PRDX3, PREP, PRKAR2B, PRKRA, PRMT2IP, PRORP, PRPS2, PRR3, PRR35, PRR4, PSD4, PSG4, PSMB8, PSTPIP2, PTCHD1, PTF1A, PTGES, PTGR2, PTPDC1, PTPN21, PTPRH, PTPRO, PXDC1, QPRT, RAB25, RAB2B, RAB33A, RAB39B, RAB3D, RAB40AL, RAB5A, RAB6A, RAB9A, RADX, RALA, RAP2C, RAPGEF3, RARG, RARRES1, RASA3, RASSF5, RBAK, RBBP7, RBM14, RBM24, RBM39, RCAN1, RCAN2, RESF1, RFX6, RGL1, RGMB, RGPD2, RHBG, RHCG, RHEB, RHOU, RIMS2, RIN3, RINL, RNF111, RNF121, RNF216, RNF6, ROBO2, RP1L1, RPA1, RPL37, RRAD, RSPO1, RSPO4, RTL1, S100A2, S100A3, S100P, S1PR1, S1PR5, SACK1D, SATB1, SATB2, SCD5, SCG3, SCN2A, SCN3B, SCN8A, SCNN1B, SCRG1, SDC2, SDCBP2, SDHA, SEMA3A, SERINC1, SERPINB8, SERPINE1, SESN2, SETDB2, SFRP1, SFTPC, SGCG, SH3BGR, SH3KBP1, SHBG, SHC2, SHISA2, SHISA7, SHTN1, SIX1, SLC10A1, SLC13A4, SLC16A10, SLC1A1, SLC1A4, SLC22A1, SLC22A15, SLC25A18, SLC2A12, SLC2A14, SLC2A3, SLC2A4, SLC35A4, SLC35G2, SLC3A1, SLC3A2, SLC46A2, SLC4A1, SLC6A9, SLC7A5, SLC7A7, SLC8A2, SLCO2A1, SLFN13, SMOX, SMTNL2, SNCAIP, SNRNP40, SNTB2, SNUPN, SORBS2, SOWAHA, SOX1, SOX4, SOX5, SOX9, SPATA7, SPATS2L, SPHK1, SPMIP10, SPOCD1, SQLE, SSTR2, ST8SIA4, STAC2, STC2, STEAP2, STEAP3, STMN4, STPG4, STX3, STXBP5L, SUCLG2, SYP, SYTL1, SYTL2, SYTL5, TAC1, TAF7L, TAGLN3, TAPT1, TARS1, TBPL1, TBX3, TCAF1, TCEA1, TDP1, TDRKH, TENT5A, TENT5C, TES, TGFA, THADA, THAP10, THEM6, THRAP3, TIPE1, TLE1, TLE4, TMCO4, TMED6, TMEM100, TMEM131L, TMEM135, TMEM154, TMEM18, TMEM200A, TMEM268, TMEM31, TMEM79, TMEM87A, TMOD1, TMTC4, TNFRSF10B, TNFRSF10C, TNFRSF11B, TNFRSF12A, TNFRSF19, TNFSF13B, TNK1, TOP1, TRAF3IP2, TRERF1, TRIB1, TRIB3, TRIM24, TRIM29, TRIM34, TRIM36, TRIM39, TRIM47, TRIM6-TRIM34, TRIM67, TRIM72, TRMT10C, TRMT5, TRPC4, TRPV2, TRPV3, TRPV6, TRUB1, TSC22D3, TSPAN1, TSPAN12, TSPAN2, TSPAN7, TSPYL1, TTC27, TTLL7, TULP4, TUSC3, TVP23C, TXNIP, UAP1, UBA7, UBAP2L, UBE2QL1, UBE4B, UFM1, ULBP1, UNC13A, UPP1, UPRT, UQCRFS1, USP29, VAMP5, VASH1, VAX1, VEGFA, VGLL4, VPS8, VTI1B, VWA2, WDR4, WWOX, XBP1, XKR7, XRCC5, YPEL5, YWHAQ, ZBTB2, ZBTB35, ZBTB7B, ZCCHC24, ZFAND2A, ZFAND3, ZFP57, ZFPM2, ZNF12, ZNF202, ZNF215, ZNF250, ZNF26, ZNF324, ZNF383, ZNF441, ZNF445, ZNF48, ZNF569, ZNF648, ZNF667, ZNF674, ZNF718, ZNRF3

Column: pbio.2005707.s008.xlsx-DN-POLG-Day3-down-Molecules
Caption: 3 in (E). Underlying data are reported in S1 Data for (A) and (B); **S2 Data**  Significantly enriched pathways in DN-POLG at days 3, 6, and 9 of dox-inducible mtDNA depletion for upregulated and downregulated DEGs via Ingenuity Pathway Analysis.DEGs, differentially expressed genes; DN-POLG, dominant-negative DNA polymerase gamma transgene; mtDNA, mitochondrial DNA.(XLSX)  Click here for additional data file
Genes (10): ALDH1B1, BAAT, CCNA2, CPOX, DFFB, FEN1, HSPA4, PRKAR1B, PRPS2, UQCRFS1

Column: pbio.2005707.s007.xlsx-RNAseq_RawRPKM_chrM_DN-POLG-Probe
Caption: days 0, 3, 6, and 9 in the DN-POLG cells, and found 2,854 genes (**S1 Data**)  Differentially expressed genes detected in DN-POLG cells by RNA-seq during 9-day time course of dox-inducible mtDNA depletion.ACTB, ß-actin; DN-POLG, dominant-negative DNA polymerase gamma transgene; mtDNA, mitochondrial DNA; RNA-seq, RNA sequencing; RPKM, reads per kilobase per million; ChrM, chromosome M (mitochondrial).(XLSX)  Click here for additional data file
Genes (12): MT-ATP6, MT-CO1, MT-CO2, MT-CO3, MT-CYB, MT-ND1, MT-ND2, MT-ND3, MT-ND4, MT-ND4L, MT-ND5, MT-ND6

Column: pbio.2005707.s007.xlsx-qPCR-validated-Gene_Symbol
Genes (16): ACTB, ATF3, CCND1, CCND2, CD44, CITED2, DDIT3, DHCR24, GADD45A, HMOX1, JUN, MT-ATP6, MT-CO2, MT-ND3, RPS18, SUZ12

Column: pbio.2005707.s007.xlsx-Charts_Side-by-Side_Validated-Unnamed_17
Genes (12): ATF3, CCND1, CCND2, CD44, CITED2, DDIT3, DHCR24, GADD45A, HMOX1, JUN, RPS18, SUZ12

Column: pbio.2005707.s007.xlsx-Transpose_Side-by-Side_All-Gene_Symbol
Genes (15): ATF3, CCND1, CCND2, CD44, CITED2, DDIT3, DHCR24, GADD45A, HMOX1, JUN, MT-ATP6, MT-CO2, MT-ND3, RPS18, SUZ12
